Paper: PMC8047463
Gene lists read by software from the paper's tables and supplementary files (Rummagene). Names were converted to human gene symbols, whatever the organism studied; row order is not kept.

Column: main.nxml--Gene
Caption: ≥56 and found a burden of missense variants in ANK2, AKAP9 and TSC2 genes (**Table 2**)  Swedish Tinnitus replication cohort, Synaptic genes showing an enrichment of missense rare variants in Swedish patients with chronic tinnitus without diagnosis of MDNon selected Tinnitus (N=97)ANK2MYO18AMADDKIF20BMPRIPMBPNRCAMSevere tinnitus (N=34)AKAP9TSC2
Genes (9): AKAP9, ANK2, KIF20B, MADD, MBP, MPRIP, MYO18A, NRCAM, TSC2

Column: mmc1.docx-3-Gene
Genes (23): ANK1, CAD, CRMP1, FASN, GOLGB1, GPR158, ITGAX, KIAA1549, KIF5A, LMO7, MYO1C, PLXNA2, PPFIA1, PTPRS, RIN1, RYR2, SPHK2, ST14, TAOK2, TRAP1, UNC13A, WFS1, WNK1

Column: mmc1.docx-4-Gene
Genes (20): AP3D1, BRSK2, CRIP2, DPP3, FGD4, HGS, HTT, IARS1, IQSEC2, KIAA1217, LLGL1, MYH14, PC, RIMBP2, SBF1, SLC25A3, SYNJ2, SYNM, TLN1, UNC13A

Column: mmc1.docx-5-Gene
Genes (8): ACTG1, DPYSL2, MYO1D, PDE4D, RPLP1, RTN4, TRIO, TUBB3

Column: mmc1.docx-6-Gene
Genes (21): AGAP1, AKAP9, ANK2, CAD, CASK, FARP1, KALRN, KEL, PIP5K1C, PKP4, PLXNA3, PRUNE2, PTPRS, REV3L, RIMBP2, ROCK1, SCN1A, SHANK3, SLC2A1, TSC2, VCPIP1

Column: mmc1.docx-8-Gene
Genes (11): ANK2, ARHGAP23, BIN1, CCDC22, CDH13, FASN, FLII, MYO18A, SPTB, TRAP1, TSC2

Column: mmc1.docx-9-Gene
Genes (9): CRMP1, DMD, GOLGB1, MYO1C, OGDHL, PTPRS, RYR2, ST14, TRAP1

Column: mmc1.docx-10-Gene
Genes (31): AAK1, AKAP9, ANXA11, AP1G1, AP2A2, ATF7IP, BAZ1B, CACNA2D1, CORO1C, DNM3, FARSA, GPSM1, GSK3B, HSPA12A, ICA1, MRAS, NDRG2, PIP4K2A, PLXNA2, RGS8, SGTA, SH3PXD2A, SIPA1L1, SNAP47, SNX5, STK32C, TAOK2, TRAP1, TSC2, TUBB2A, WASL

Column: mmc1.docx-11-Gene
Genes (48): AARS1, ACTR2, ANK2, ANXA6, ATP2A1, ATP6V1C2, BASP1, BIN1, BRSK1, CSNK2A1, DAAM1, DNM1L, DOCK9, DPYSL2, EIF3C, ENAH, EPB41L2, EPS15L1, GAPVD1, GRIP1, HIBCH, HPCAL1, HSPA9, ITSN2, JUP, MCCC1, MYO5A, NOMO1, NRXN3, PARP1, PDE10A, PDHB, PFN2, POR, PYGB, RAB5B, REV3L, RPL30, RYR2, SAE1, SFXN5, SH3GL3, SORBS2, SYNPO, TCP11L1, TSC2, VPS41, VPS8

Column: mmc1.docx-14-Gene
Genes (6): ACACA, AGL, APC, APPL2, CLASP2, PC

Column: mmc1.docx-15-Gene
Genes (9): ADGRV1, CACNA1D, CDC14A, ILDR1, MYO3A, NARS2, OTOA, PCDH15, USH1G
